Paper: PMC3904972
Source: Rummagene, which extracts columns of genes from supplementary tables. Genes are given as human symbols even where the study used another organism, and not in the table's order.

Column: pone.0087075.s003.xlsx-colon-GENE_SYMBOL
Caption: kinase (IBTK) resulted as the gene with the largest loss in connectivity () (see **Table S3**)  Top ranked gene lists. List of genes having a differential connection p-value equal to zero that are ranked according the descending order of the absolute value of the degree difference.(XLSX)  Click here for additional data file
Genes (179): AASS ACSF2 ADH5 AHR AKAP10 AKT1S1 ALOX5AP AMY2B ANKLE1 APC ATL1 ATP10D ATP6AP2 ATP6V1G1 BBS9 BNIP3L BTC CAMK1 CAPRIN2 CARD14 CARD8 CARF CCDC120 CCDC146 CCDC88A CD163 CD53 CDK18 CGRRF1 CHIC2 CHTF18 CLIC4 CLYBL COMMD1 CPEB2 CRBN CREG2 CSGALNACT2 CTBS DCTN6 DNAJC12 DUSP3 DYNC1LI2 ELAPOR2 ELF2 EPHA3 EPHX3 F7 FAM120B FAM187B FBXL19 FBXL5 FBXW7 FER FIZ1 FNDC4 FPR3 FRMD6 FZD5 GARIN5A GKAP1 GLIPR1 GNB4 GOLGA2 GPR107 GPR155 GPR65 HCFC2 HDGFL3 HSD17B6 ICA1L ING4 JAKMIP3 KATNAL1 KCNIP4 KCTD10 KCTD17 KLHL13 KLK10 KLRB1 KPNA5 L3MBTL4 LPAR6 LRCH3 LRRC17 LZTS3 MAP1LC3B MBD2 MBNL1 MBOAT2 MOCS2 MYH7 N4BP2L2 NAB1 NAGK NALF2 NEK1 NTN4 NUCB2 OGFRL1 OR4C12 PCTP PDGFRA PERP PFN2 PKD2 PLK2 POLI PPFIA3 PPP1CB PRDM2 PRIMPOL PRMT2 PRSS33 PTN PTP4A2 PTPRC QKI RABEP1 RAP1A RBM43 REEP5 RND3 RNF123 RNF139 S100A13 SALL4 SAMD1 SAMSN1 SENP7 SERINC1 SIM2 SKAP2 SLA SLAMF9 SLC17A5 SLC35G1 SMAD2 SMCP SNRPN SOAT1 SOCS5 SORBS1 SPART SPATA2L SPATA6 SPRED1 SRGN SRMS SRSF5 ST3GAL5 STK33 STX12 STX8 SUPT4H1 TARS3 TBC1D10B TBCEL TDRD3 TESK1 TFR2 TLR1 TMEM45A TNFSF9 TXNDC15 UBE2B UBE2Q2 YPEL5 ZBED3 ZFAND4 ZFP2 ZNF141 ZNF230 ZNF25 ZNF280D ZNF347 ZNF397 ZNF583 ZNF655

Column: pone.0087075.s003.xlsx-lung-GENE_SYMBOL
Genes (540): AARS1 ABCA5 ABCA6 ABCA8 ABHD2 ABLIM3 ACD ACVRL1 ACYP2 ADAM12 ADAMTS8 ADARB1 ADGRG6 ADH1B ADIPOR1 ADIRF AGER AGO3 AHNAK AIM2 ALDH1A1 ALDH2 ALDH3A2 ALDH3B2 ALG8 AMPD3 ANP32E ANXA3 ANXA4 AOC3 AP1M2 AP3S1 AQP4 ARHGEF40 ARHGEF6 ARMH3 ARRB1 ASAP2 ASF1B ASPA ATP11A ATP1A2 ATP5F1D ATP5IF1 ATP5PD ATP8B2 B3GNT3 BAP1 BCHE BCL2L2 BDH1 BEX3 BEX4 BIRC5 BMP5 BNIP3 BOP1 BST2 C11orf71 C1orf115 C1orf21 C7 CA2 CACNA2D2 CALCOCO2 CAMK2N1 CAMSAP2 CANT1 CASP1 CAT CAV1 CAV2 CAVIN1 CAVIN2 CBFA2T3 CBLC CBX7 CCN4 CCNB2 CCNE1 CCNE2 CCT3 CCT5 CD36 CD59 CD79A CDA CDH5 CDK1 CDK4 CDKN1C CDO1 CELSR3 CERK CHCHD2 CHPT1 CHRDL1 CHST7 CILP CIZ1 CLN5 CLTC COG4 COL10A1 COL11A1 COPB2 COPS7A COPZ1 CORO2B COX6C COX7A1 COX7B CRABP2 CREBL2 CSRP1 CSTF2 CTTN CUEDC2 CYBRD1 CYCS CYP27B1 CYP2J2 CYP39A1 CYP4B1 DAP DBNDD1 DCBLD2 DCLRE1A DDOST DHRS7B DKK2 DLG3 DLGAP5 DNAJC3 DNASE1L3 DPP3 DPYSL2 DSCC1 DUOX1 DXO DZIP1 E2F3 ECM2 EEF2 EFEMP1 ELOVL1 EMCN EML1 EMP2 ENO1 ENPP1 ENTPD4 EPB41L2 EPB41L3 EPHB2 ERP29 ESPL1 ETFB F12 F7 FABP4 FABP5 FAP FAT4 FBLN5 FBXL6 FBXL7 FDFT1 FERMT1 FEZ1 FGB FGFR4 FHL1 FKBP1B FLI1 FMO3 FOLR1 FXYD1 GAB2 GALNT14 GAS2 GAS6 GATA6 GATD3 GDF10 GFUS GHR GINS2 GNA11 GNE GNG5 GORASP1 GPC3 GPD1 GPD1L GPHN GPM6A GPM6B GPR161 GPX3 GRIA1 GRK5 GSTM5 GTPBP6 H1-10 H2AJ H3C10 H4C11 HACD1 HADH HAGH HDHD3 HEBP1 HGSNAT HIGD1B HLA-DPA1 HLA-DRA HLA-E HMGN2 HMMR HPCAL1 HPRT1 HRAS HSD17B1 HSD17B6 HSPA9 HSPB8 HTR3A ICAM2 IFI27 IL11RA IL33 INPP1 INTS12 IPO4 ITCH ITGA10 ITIH5 ITPKA ITPR3 IVL JAM2 KANK1 KANK2 KAT2A KAT6A KATNB1 KCNN4 KCTD9 KEAP1 KIF2C KLF9 KLRF1 KNOP1 KPNA2 KRT18 KRT4 KRT8 LAD1 LAGE3 LAPTM4B LCAT LDB2 LDHA LIG3 LIMS2 LMO2 LMO7 LPIN2 LRP5 LRRC36 LRRC59 LRRFIP1 LTBP4 LY6E LYPD1 LYPD3 LYRM1 LYVE1 MACROD1 MANF MAOA MAOB MAPRE2 MARCHF3 MB MEAF6 MED20 MED22 MED9 MEN1 MFAP4 MGAT4A MGST2 MIF MKI67 MMP11 MMP12 MMRN2 MOAP1 MPZL1 MRM2 MRPS27 MTARC2 MTMR9 MTREX MYH11 MYL12B MYL9 NAP1L2 NCALD NCAPH NCOA1 NDN NDNF NDUFA1 NDUFAF1 NEDD9 NFASC NHP2 NINJ2 NIPSNAP1 NPDC1 NR3C1 NR3C2 NRN1 NYNRIN OTULINL P4HA1 P4HA2 P4HB PACS2 PAEP PAFAH1B3 PAICS PALMD PARP1 PARP6 PARVA PBX1 PCDH12 PDE3B PDIA6 PDK4 PDLIM1 PDXDC1 PDZD2 PDZD8 PECAM1 PEF1 PFKL PFKM PHF11 PID1 PIGV PIP5K1B PKM PKP2 PKP3 PLAAT4 PLAGL2 PLCB4 PLCE1 PLLP PLSCR4 PMM1 POLR3E PPP1R14D PPP1R9A PRKAB1 PRR7 PRSS22 PSME1 PTGES PTPA PTPRD PTPRM PTPRN2 PYCR1 RAD54L RAI2 RAMP2 RAMP3 RAPGEF4 RASGRF1 RASIP1 RASL12 RASSF2 RASSF4 RBBP4 RBM23 RBM28 RCC1 RECK REEP5 RGCC RGS17 RHOT2 RIOX1 RNASE4 RNF187 RNF43 RPL14 RPL8 RRAGA RTN2 S1PR1 SAP18 SART1 SASH1 SCG5 SCML1 SCN7A SDHA SELENBP1 SELP SEMA3G SEPHS1 SERPINB6 SESN1 SETD5 SFTPC SGCG SGTA SH3GLB2 SIX1 SKP1 SLC12A8 SLC15A2 SLC16A4 SLC16A7 SLC1A1 SLC25A10 SLC25A4 SLC25A6 SLC2A5 SLC38A7 SLC39A8 SLC50A1 SLC52A2 SLC5A6 SLC6A4 SLCO3A1 SLCO4C1 SNX1 SOSTDC1 SOX11 SPAG4 SPAG5 SPARCL1 SPINT2 SPOCK2 SPRR1A SPRR1B SPSB1 SPTB SPTBN1 SRPX2 STRA6 STX11 STX12 STX1A STXBP1 STYK1 SUCLG1 SUGCT SULF1 SUPT7L SVEP1 SYNC SYNE3 SYNGR3 SYNM TACC1 TACO1 TAF9 TAGLN2 TBX3 TCEA2 TCF21 TCN1 TEK TFAP2C TFF1 TFPI THBD TIE1 TIMM10B TM4SF4 TMED9 TMEM260 TMOD1 TMPRSS4 TNFSF11 TNNC1 TOP6BL TPPP3 TPX2 TRAPPC2L TRHDE TRIM16 TRIM36 TRMT5 TSPAN12 TSPAN7 TTC28 TUBGCP5 UBB UBE2C UGGT1 ULK2 UNC13B UQCRQ UROD VSTM4 VTCN1 VWF WASF2 WASF3 WASHC3 WDR12 WDR13 WFS1 WWC3 WWTR1 XK ZDHHC14 ZFP64 ZGPAT ZMIZ1 ZMYM2 ZNF106 ZNF133 ZNF185 ZNF195 ZNF239 ZNF493 ZNF667 ZNF813 ZNF93

Column: pone.0087075.s003.xlsx-gastric-GENE_SYMBOL
Genes (612): AADAC ABAT ABCG2 ABHD18 ABHD2 ABHD3 ABHD6 ACE2 ACOX1 ACSL5 ACSS2 ACVR2A ADAM12 ADAMTS1 ADAMTS2 ADGRG6 ADH1C ADH4 ADIRF ADRA2A AFAP1L1 AGL AGPAT3 AGR2 AGR3 AHCYL1 AHNAK AKR1A1 AKR1B10 AKR7A2 AKT2 ALDH2 ALDH3A2 ALDOC ALPK2 AMPD1 ANGPT2 ANKRD16 ANKRD26 ANKRD37 ANKRD45 ANO1 ANP32E ANXA10 ANXA3 AP5M1 APEX2 APOBEC1 ARFGAP3 ARHGAP42 ARHGEF17 ARL1 ARL14 ARL6IP1 ARMC9 ARMCX1 ARRB2 ASAP2 ASCC3 ATG5 ATP2C2 ATP5IF1 ATP5PO ATP6V1C2 ATP6V1E2 ATP7B ATP8B1 B3GALT2 B3GNT7 BACE2 BAG2 BATF3 BAZ2A BCAM BCAR3 BCAS4 BCL10 BCL2L15 BCL7A BCO1 BEX4 BMP1 BTC BTF3 C17orf58 C19orf33 C1QTNF1 CA2 CAMK2D CAPN5 CASP3 CASP7 CAVIN2 CBR1 CBY1 CCDC125 CCDC186 CCDC25 CCN4 CCNC CCR2 CD1D CD40 CDC42EP5 CDC50B CDCA7 CDHR2 CDK6 CDKN2AIP CDKN2B CDS1 CEL CELSR3 CEMIP CENPV CERT1 CES2 CFAP20DC CFAP97D1 CHAC2 CHCHD1 CHMP2A CHN2 CHST5 CIDEC CILK1 CITED4 CLCN4 CLEC5A CLIC3 CLTB CMBL COL10A1 COL13A1 COL1A2 COQ10B CORO2A CPT2 CPXM2 CRELD2 CRK CROT CRYL1 CTNND1 CTNS CTSE CUEDC2 CYB561D2 CYP2C18 CYP2J2 DACH1 DBN1 DCBLD1 DCLK1 DCTN3 DDX60 DDX60L DEFA5 DEFA6 DENND1B DENND4C DHDDS DHRS1 DHRS7B DISP1 DISP2 DKK1 DMWD DNAJC1 DNMBP DSC2 DSP DTWD1 DUSP5 DYNLT3 EDEM3 EDN1 EDN3 EEF1A1 EEF1AKMT3 EEF2K EEIG2 EFEMP1 EFHD2 EFNB2 EGFL6 EHHADH EIF4E3 ELMO3 ELOVL1 ELOVL6 EMB EMC3 ENTPD5 ENTPD7 ERCC5 ERICH4 EZH2 F2RL1 FAM110C FAM114A1 FAM171A1 FAM3B FBLN5 FBP1 FDFT1 FGF9 FHL2 FHL3 FKBP2 FKBP5 FKRP FUT2 FUT3 FUT4 FXYD3 GALNT10 GALNT12 GALNT3 GALNT5 GALNT7 GAR1 GAREM1 GARIN5A GBA3 GCH1 GCNT1 GFPT1 GFUS GJB2 GLCE GMDS GOLGA4 GPD1L GPR176 GSDMB GSKIP GUCD1 H3-3B HACD4 HACL2 HERC1 HES7 HHLA2 HIGD1A HMGCR HMGN5 HOXC10 HOXC9 HPGD HPS1 HS3ST2 HSD17B14 HSD17B2 HSD17B4 HSDL2 HSP90AA1 HYLS1 IBTK ICAM1 IER3IP1 IER5 IL1R2 IL2RA ING2 INO80C INSM1 INTS12 IQGAP2 ISG20 ISOC1 ITGB8 ITPKC ITPR1 ITPRIP JAK2 JPT1 KCNK1 KCNK9 KCTD14 KCTD9 KDM7A KIAA1671 KIF16B KIFC3 KLF2 KLF4 KLHDC8B KLHL17 KLHL22 KLHL7 KLK10 KRABD5 KRCC1 KRT20 LAMB3 LAMTOR3 LCLAT1 LGALS3 LGALS9 LIMA1 LIN7C LPAR5 LPCAT4 LRBA LRP3 LRRC66 LYSMD4 MAB21L4 MACC1 MAD2L1 MAL2 MANF MANSC1 MAOA MAP3K13 MAPK3 MAPK6 MBOAT1 MBOAT7 MBTD1 MCU ME1 ME2 METAP1 METTL9 MGLL MGST1 MGST2 MGST3 MICALL2 MICU1 MKRN1 MLLT3 MMP28 MMRN2 MOB3B MON1B MPZL3 MRAP2 MSI2 MSMO1 MTIF3 MTTP MYD88 MYO1A MYO5B MYO7A NAE1 NANS NAT1 NAT14 NCOR1 NEB NECAP1 NECTIN3 NEURL3 NGEF NIBAN2 NIPA2 NIPSNAP3A NLRP3 NMI NPEPPS NR1H4 NR3C2 NR4A3 NRIP3 NRXN2 NSF NUDT12 OASL OCIAD2 OCLN OMD ORMDL2 OSTF1 OTUD3 OVOL2 PAK1 PALM2AKAP2 PANK3 PAOX PAQR8 PCGF2 PCGF5 PCP4L1 PDIA3 PDPR PGAP4 PGCKA1 PGM3 PGRMC2 PHLPP1 PI15 PI4K2B PIGV PIK3C2B PIMREG PIP4K2B PIP4K2C PIP5K1B PITPNM3 PLAC8 PLCE1 PLD1 PLEKHA7 PLPP5 PLS1 PLXNA2 POU2AF3 PPARG PPCS PPIL3 PPIP5K1 PPIP5K2 PPP1R14D PPP1R7 PPP3CA PRAM1 PRKACB PROM1 PRR15 PRR3 PRRC1 PRSS12 PRSS16 PSMC2 PSMD1 PTAFR PTGER4 PTGFRN PTGR3 PTK6 PTK7 PTP4A3 PXN QNG1 RAB27A RAB27B RAB29 RAD23B RAVER2 RBM24 RBP2 RENBP RHOF RIPK3 RNF125 RPL34 RPL36AL RPS27L RSPRY1 S100A10 SALL4 SAMD9 SAR1B SCFD1 SCG2 SDR16C5 SEC13 SEC22B SEMA4C SETBP1 SETD4 SH2D2A SH3RF1 SHROOM3 SIDT1 SIRAL1 SIRT7 SIX5 SLC16A1 SLC16A5 SLC22A5 SLC25A37 SLC25A46 SLC2A10 SLC2A5 SLC30A9 SLC35A3 SLC35C1 SLC35D1 SLC35G6 SLC37A1 SLC38A4 SLC44A1 SLC44A2 SLC45A4 SLC4A4 SLC5A1 SLC67A1 SLC6A20 SLC7A8 SLFN13 SLK SLPI SMAD2 SMAD3 SMARCD1 SMIM14 SMIM19 SMIM24 SMNDC1 SMPD3 SMPDL3A SMYD2 SNAP47 SNX2 SPIN3 SPIRE2 SPOPL SQOR SSH3 SST STAG1 STARD4 STARD5 STK39 STK4 STX18 SULT1A2 SULT1C2 SUPT6H SVIP SYTL2 SYTL5 TBC1D8B TC2N TENT5A TEP1 TEX9 TFF1 THBS4 TIPARP TIPE2 TLN2 TLR3 TLR7 TM4SF4 TM9SF3 TMBIM1 TMCC3 TMEM14A TMEM167A TMEM170A TMEM263 TMEM41B TMEM54 TNS4 TOM1L1 TOX3 TP53I3 TPP1 TPRG1L TRAF3IP2 TRAK1 TRANK1 TRPM2 TRPM4 TSC22D3 TSPAN3 TSPAN5 TSPAN8 TST TTC39B TTYH2 TUBB2A TWIST2 TXNRD1 UBAP1 UBE2B UBE2D3 UBE2K UBE4A UBQLN1 UGDH UGT2A3 UGT8 USO1 USP54 VAMP8 VAT1 VAV3 VGLL1 VILL VPS13A VPS4B VSIG1 VSIG10 VSIR VWA5A WASHC3 WASL WDR44 WDR45B WIZ XDH YOD1 YWHAG ZBTB44 ZCCHC10 ZDHHC21 ZDHHC3 ZNF19 ZNF24 ZNF518A ZNF93 ZNRF1 ZSCAN9 ZSWIM6 ZZEF1

Column: pone.0087075.s003.xlsx-cervix-GENE_SYMBOL
Genes (449): ABCC3 ABCG2 ABHD2 ABT1 ACKR1 ACTR2 ACTR3 ADA2 ADAR ADH1C ADM ADRA2A AFTPH AGMAT ALDH1A1 ALG3 AMPD3 ANXA7 AP2B1 AQP1 ARHGAP15 ARHGEF6 ARL2 ARMCX1 ARMCX2 ARTN ASMTL ATAD2 ATF6 ATP2B4 AUNIP B3GNT3 BACE1 BBS1 BCHE BCL2L11 BCLAF1 BHLHE41 C1orf115 CA9 CADM1 CADPS2 CALB2 CALHM2 CAMLG CAND2 CAV1 CAVIN1 CBY1 CCDC198 CCDC85C CCL18 CCN5 CCNE1 CD34 CD58 CD70 CD81 CDC25A CDCA3 CDK2 CDV3 CELSR3 CEMIP CENPA CHAF1B CHD7 CHRNA5 CIRBP CLEC11A CLIC2 CLPB COL10A1 COL21A1 COPZ2 COX6A2 CPA3 CPQ CRBN CREB3L2 CRISPLD2 CSNK2B CSPG5 CSTF2 CTBP1 CTDSP1 CTSO CUEDC2 CUTA CX3CR1 CXCL12 CYRIB DARS2 DCTN4 DDB1 DENND1A DENND4C DEXI DGLUCY DIXDC1 DKK3 DMAC2L DNMT3B DOCK4 DUSP9 DYM DYNC2H1 DYNC2LI1 E2F1 ECM2 EDN2 EDN3 EEF2 EFEMP2 EHD2 EIF2AK2 EIF3G EIF4A3 EIF4ENIF1 EMCN ESYT1 EXO1 EXT2 F5 FAHD2A FAM117A FAM193A FAM53C FANCA FANCE FANCF FAT1 FBLN1 FBLN2 FERRY3 FKBP11 FKBP9 FLI1 FNBP1 FOXO1 FRYL FST G6PD GALE GALNT11 GALNT14 GALR2 GAS6 GCNT1 GHR GK GK3 GNA11 GON4L GORASP1 GOT1 GPD1L GPNMB GPRASP1 GPX7 GRB14 GRP GSPT2 GTF2H5 GULP1 H2AC17 H2AC6 H2BC11 H2BC5 H2BC9 H3C10 HAGH HAPLN1 HBP1 HDC HELZ HLA-B HLA-DPA1 HMGA1 HOMER2 HOOK1 HOXA1 HOXA10 HOXA7 HOXD1 HRK HTR2B ICAM4 IFI44L IFIT1 IFITM1 IFT88 IGF1 IGFBP6 IL11RA IL12RB2 IL17RA IL24 IL27RA IMPDH2 INA INPP5A IRS1 ITGA8 ITGBL1 ITM2A ITPKA ITPRID2 JADE1 JAM3 KIFC1 KIT KIZ KLHDC10 KLHL36 KNOP1 KPTN KRT31 LAMA2 LAMB2 LANCL2 LAT LETMD1 LHX2 LIPG LOC728392 LPAR1 LPL LRP8 LTBP3 LZTFL1 MACROH2A1 MAGEH1 MAN1A1 MAN1C1 MAP1B MAP3K13 MEIS1 MEIS2 MEOX1 MKLN1 MLLT3 MOXD1 MPPED2 MSRB2 MUC5AC MXRA7 NAP1L3 NBEA NBL1 NBPF10 NDN NDUFA10 NEFH NEK9 NFIB NLGN4X NME4 NMT2 NOP53 NPDC1 NR3C2 NTS NXN OGT OLFML1 OLFML2A OLFML3 OPTN OSBP OSR2 PADI3 PAMR1 PAQR4 PAX6 PBX3 PC PCDH9 PCF11 PCID2 PCNX1 PCTP PDCD11 PDE10A PDE1A PDK1 PDK3 PEG3 PFKM PHYH PID1 PIGG PIK3R1 PIMREG PLAAT1 PLCG1 PLK1 PLTP PLXNC1 POLR1E POLR2I POMT1 PPP2R2A PRCP PRRG1 PRSS21 PRSS8 PSAP PSMB2 PTGDS PTPN3 PTPRD QRICH1 RAB2A RAD54L RBBP7 RCAN2 REC8 RECK RGL1 RGS13 RIBC2 RIPK2 RLF RNASET2 RPL15 RPL3 RPL9 RPS3 RPS9 RRBP1 RSL1D1 RUNDC3B RUNX1T1 RUSC1 SALL1 SAP18 SELENOP SEMA5A SEPTIN10 SERPINB7 SERPINF1 SESN1 SETMAR SFRP1 SFRP4 SH3BGRL SIAH2 SKA1 SLC22A3 SLC25A6 SLC2A1 SLC2A10 SLC7A1 SLCO4A1 SLIT2 SMARCA1 SMARCA2 SMPDL3B SNCAIP SNRNP70 SNX3 SORBS2 SP110 SPARCL1 SPHK1 SPINK1 SPRY2 SRPX ST3GAL2 STAG3 STK25 STON1 STXBP1 SUV39H2 SYMPK SYNGR3 SYPL1 TAF1C TBC1D4 TBX3 TCEAL2 TCEAL4 TCF4 TCF7L1 TCP11 TCP11L1 TCTN3 TDO2 TDP1 TGFA TGFBR3 THSD7A TMEM109 TNFRSF11B TNFSF9 TNNT1 TOR4A TRAPPC12 TREM1 TROAP TRPV4 TSC1 TSLIG2 TSN TSPAN31 TSPAN7 TSPYL2 TSPYL5 TTC23 TTC28 TUBA1A TULP3 TUSC3 TXNDC9 TXNIP UBE2G2 UBE3B UBXN4 UIMC1 ULK2 UPF3A URI1 USO1 VDAC3 VPS54 VSIG4 VWA5A WAC WASHC3 WDR48 WDR82 WLS YBX2 YWHAZ ZC3H11A ZKSCAN7 ZNF136 ZNF165 ZNF248 ZNF264 ZNF280D ZNF32 ZNF329 ZNF423 ZNF516 ZNF665 ZNF764 ZSCAN5A
